Paper: PMC11246870
Gene lists read by software from the paper's tables and supplementary files (Rummagene). Names were converted to human gene symbols, whatever the organism studied; row order is not kept.

Column: fonc-14-1428176.nxml-Table_1-Gene_symbol
Genes (10): ADAMTS4 ITGA7 TINAG UNC5A TIMP1 GAPDH UNC5C MMP1 SPOCK3 AGRN
